Paper: PMC10121712 (part 1 of 38)
Source: Rummagene, which extracts columns of genes from supplementary tables. Genes are given as human symbols even where the study used another organism, and not in the table's order.

Column: 41467_2023_37437_MOESM25_ESM.xlsx-a_GWAS_Prioritized-locus
Caption: genes previously prioritized13,61,69 (77 measured in this study) from 38 different loci (Supplementary Dataset **22a**)  Supplementary Dataset 22
Genes (39): ABCA7 ACE ADAM10 ADAMTS1 ADAMTS4 APH1B APOE BIN1 CASS4 CCDC6 CD2AP CD33 CLNK CLU CR1 ECHDC3 EPHA1 FERMT2 HLA-DRB1 IKZF1 INPP5D IQCK MS4A2 NCK2 NYAP1 PICALM PLCG2 PTK2B SCIMP SLC24A4 SORL1 SPI1 SPPL2A TMEM163 TREM2 TSPAN14 TSPOAP1 VKORC1 WWOX

Column: 41467_2023_37437_MOESM25_ESM.xlsx-a_GWAS_Prioritized-Gene
Caption: genes previously prioritized13,61,69 (77 measured in this study) from 38 different loci (Supplementary Dataset **22a**)  Supplementary Dataset 22
Genes (82): ABCA7 ACE ACP2 ADAM10 ADAMTS1 AGFG2 APH1B APOE APP ARHGAP45 B4GALT3 BIN1 C1QTNF4 C4A CASS4 CCDC6 CD2AP CD33 CD55 CELF1 CLU CNN2 CR1 DCAF7 ECHDC3 EED EPHA1 EPHB4 FAM131B FCER1G FERMT2 GAL3ST4 GPSM3 HLA-DPA1 HLA-DQA1 HLA-DRA HLA-DRB1 HLA-DRB5 HS3ST1 IKZF1 INPP5D IQCK KAT8 LIPC MAF MS4A4A MS4A6A MS4A6E MS4A7 MTCH2 NCK2 NDUFS3 NUP160 PICALM PILRA PLCG2 PRSS36 PSMB8 PSMB9 PSMC3 PSMC5 PTK2B RIN3 SCIMP SLC24A4 SORL1 SPI1 SPPL2A STYX TAS2R41 TAS2R60 TMEM163 TRAPPC14 TREM1 TREM2 TSPAN14 USP6NL WDR18 WWOX YOD1 ZKSCAN1 ZYX

Column: 41467_2023_37437_MOESM25_ESM.xlsx-b_GWAS_All-Locus; 41467_2023_37437_MOESM25_ESM.xlsx-c_GWASall_inOurData-Locus; 41467_2023_37437_MOESM35_ESM.xlsx-SupFig13-SupFig_13
Caption: genes previously prioritized13,61,69 (77 measured in this study) from 38 different loci (Supplementary Dataset **22a**)  Supplementary Dataset 22
Genes (37): ABCA7 ACE ADAM10 ADAMTS1 ADAMTS4 APH1B APOE BIN1 CASS4 CCDC6 CD2AP CD33 CLNK CR1 ECHDC3 EPHA1 FERMT2 HLA-DRB1 IKZF1 INPP5D IQCK MS4A2 NCK2 NYAP1 PICALM PLCG2 SCIMP SLC24A4 SORL1 SPI1 SPPL2A TMEM163 TREM2 TSPAN14 TSPOAP1 VKORC1 WWOX

Column: 41467_2023_37437_MOESM25_ESM.xlsx-c_GWASall_inOurData-Gene
Caption: genes previously prioritized13,61,69 (77 measured in this study) from 38 different loci (Supplementary Dataset **22a**)  Supplementary Dataset 22
Genes (495): ABCA7 ACE ACHE ACMSD ACP2 ACTL6B ADAM10 ADAMTS1 ADAMTS4 ADAMTS5 ADAMTSL5 ADRA1A AGBL2 AGER AGFG2 AGPAT1 ALDH1A2 ANK3 ANXA11 AP4E1 AP4M1 APC2 APH1B APOBEC2 APOC1 APOE ARFGAP2 ARHGAP30 ARID3A ARMC5 ATF6B ATG16L1 ATXN3 AURKA AZU1 B4GALT3 BCAM BCKDK BCL3 BCL7C BIN1 BRD2 BSG BTNL2 C17orf107 C19orf25 C1QBP C1QTNF4 C4BPA CA12 CAMTA2 CASP2 CASS4 CBLC CBLN4 CCDC25 CCDC47 CCDC6 CCDC81 CCDC83 CCDC89 CCNB2 CCNT2 CCP110 CD244 CD2AP CD33 CD34 CD46 CD48 CD55 CEACAM19 CEACAM20 CELF1 CELF2 CFD CHGA CHRNA2 CHRNE CIRBP CKM CLASRP CLCN1 CLEC11A CLEC19A CLNK CLPTM1 CLU CMIP CNN2 CNPY4 COPS6 CPSF2 CR1 CR1L CR2 CREBZF CSTF1 CSTPP1 CTAGE6 CTF1 CTU1 CUEDC1 CXCL16 CYB561 CYP19A1 CYP27C1 CYYR1 DAZAP1 DCAF7 DDB2 DDHD1 DDX42 DEDD DERL2 DGKD DHTKD1 DHX33 DYDC1 DYDC2 DYNLL2 ECHDC3 ECRG4 EED EFHD1 EFNA2 ELANE ENO3 EPHA1 EPHB4 EPHX2 EPX ERCC1 ERCC2 ERCC3 ESCO2 ETFB EXOC3L2 F11R FAM131B FAM174C FAM209A FAM209B FBRS FBXL19 FBXL22 FBXO24 FCER1G FCGR2A FCGR2B FCGR3A FERMT2 FGF22 FHL2 FIGNL1 FKBPL FNBP4 FOXP4 FSTL3 FTSJ3 FUS GABPB1 GAL3ST4 GAMT GAN GCNT7 GDE1 GIGYF1 GIGYF2 GNB2 GNPNAT1 GOLGA5 GP1BA GPC2 GPR137C GPR139 GPRC5B GPSM3 GPX4 GRB10 GRIN3B GSTK1 GYPC HAS1 HCN2 HDC HERC1 HLA-DMA HLA-DMB HLA-DOA HLA-DOB HLA-DPA1 HLA-DPB1 HLA-DQA1 HLA-DQA2 HLA-DQB1 HLA-DQB2 HLA-DRA HLA-DRB1 HLA-DRB5 HS3ST1 HSD17B2 HSD3B7 HSF5 HSPA6 IGLON5 IGSF23 IKZF1 INCA1 INPP5D IQCK ITGAD ITGAM ITGAX ITPK1 IWS1 KAT8 KBTBD4 KCNH6 KCNJ13 KEL KIF1C KISS1R KLC3 KLHDC9 KLK10 KLK14 KLK15 KLK5 KLK6 KLK7 KNOP1 LACTB LAMTOR4 LGMN LIPC LPO LRCH4 LRP4 LY9 MADD MAF MAP3K19 MAP3K2 MAP3K3 MARK4 MBLAC1 MCM7 MDFI ME3 MED16 MEPCE MEX3D MGAT5 MIDN MIMS2 MINK1 MIS12 MISP MKS1 MOSPD3 MPHOSPH6 MPO MPZ MRPL16 MRPS23 MS4A13 MS4A14 MS4A4A MS4A4E MS4A5 MS4A6A MS4A6E MTCH2 MTMR4 MUC3A MYBPC3 MYO1E MYO7B NCK2 NDUFB1 NDUFS2 NDUFS3 NDUFS7 NFYA NGEF NIT1 NKG7 NKPD1 NLRP1 NOTCH4 NR1H3 NR1I3 NUDT5 NUP160 NUP88 NYAP1 OARD1 OPN5 OR9A2 ORAI3 PACSIN3 PALM PBK PBX2 PCOLCE PCP4L1 PCSK4 PFDN2 PFN1 PHKG2 PICALM PILRA PILRB PIP PLAC9 PLCG2 PLD2 PLK5 PLXNA2 POLR1G POLR2E POLRMT POP7 PPM1E PPOX PPP1R13L PPP1R35 PROC PROSER2 PRR14 PRRT1 PRSS36 PRSS53 PRSS8 PRTN3 PRXL2A PSMB6 PSMB8 PSMB9 PSMC3 PSMC5 PSMC6 PTBP1 PTCHD4 PTK2B PVR PYCARD PYDC1 R3HDM4 RAB3GAP1 RAB8B RABEP1 RAD51C RAPSN REEP6 RELB RIN3 RNF111 RNF126 RNF167 RNF40 RNF43 RNF5 RPAIN RPS15 RPS27L RUSF1 SAG SAP25 SBNO2 SC5D SCARA3 SCIMP SCN4A SDHC SEC61A2 SETD1A SH2D4B SIGLEC10 SIGLEC5 SIGLEC7 SIGLEC8 SIGLEC9 SLAMF7 SLC12A9 SLC16A9 SLC24A4 SLC25A11 SLC27A2 SLC39A13 SLC52A1 SLC5A2 SLTM SMARCD2 SORL1 SPACDR SPAG7 SPDYE3 SPI1 SPPL2A SRCAP SRRT SRSF1 STAG3 STK11 STMN4 STRADA STX1B STX3 STX4 STYX SUPT4H1 SYTL2 TACO1 TAF6 TANC2 TAP1 TAS2R39 TAS2R40 TBCEL TECTA TEX14 TFAP2C TFR2 TGFB1I1 TGFBRAP1 TIPE3 TLN2 TMC5 TMEM139 TMEM163 TMEM254 TMEM259 TNFRSF21 TNXB TOMM40 TOMM40L TPM1 TRAPPC14 TRAPPC6A TREM1 TREM2 TREML1 TREML4 TRIM35 TRIM72 TRIP11 TRIP6 TRPM7 TRPV5 TSBP1 TSC22D4 TSLIG2 TSPAN14 TXNDC16 UFC1 UFSP1 UNC5CL UPF2 USF1 USP21 USP3 USP40 USP50 USP6 USP6NL USP8 UXS1 VEZF1 VMO1 VSIG10L VWC2 WDR18 WWOX ZAN ZCWPW1 ZFP3 ZKSCAN1 ZMYND15 ZNF175 ZNF180 ZNF229 ZNF232 ZNF296 ZNF3 ZNF594 ZNF629 ZNF646 ZNF668 ZNF689 ZNF843 ZPBP ZSCAN21 ZYX

Column: 41467_2023_37437_MOESM22_ESM.xlsx-Sheet1-Supplementary_Table_Replication_of_pySCENIC_regulons_in_the_ROSMAP_cohort
Caption: ZNF518A associated with increased somatic-mutational burden in AD oligodendrocytes55 (Fig. 4g and Supplementary Dataset **19**)  Supplementary Dataset 19
Genes (31): ATF4 BCL6 BPTF CREB3L2 ELF1 ELF2 ETV5 FOXO1 HEY2 IKZF2 KLF13 KLF3 LCORL MAX MEIS2 NFE2L2 NKX6-2 RELA SOX10 SOX2 SOX8 SREBF1 TCF7L2 TFEB THRA THRB ZBTB18 ZFX ZNF283 ZNF518A ZXDC

Column: 41467_2023_37437_MOESM23_ESM.xlsx-a_DEGs-Gene
Caption: log2FC = −1.24, Benjamini–Hochberg p = 4.98 × 10−26; Fig. 5c and Supplementary Dataset **20a**  Supplementary Dataset 20
Genes (227): ABL2 ACER3 ADGRE1 ADGRE2 ANKRD22 ANKS1A ARHGAP26 ASXL1 ATF5 ATF6 ATG3 ATP11A B4GALT5 BACH1 BATF BAZ1A BCL6 BET1L BIN1 BTBD19 BTG2 BTG3 C3 CARM1 CASP4 CCL2 CCM2 CCNL1 CCR1 CD274 CD40 CD58 CDKN1A CEBPB CH25H CHI3L1 CHST11 CPEB4 CSF2RB CTSC CUL1 CYTH4 DACT1 DDX21 DENND3 DOK3 DOT1L DRC2 DTNBP1 E2F3 EBI3 EEIG2 ELOC ELOVL5 EML4 ERC2 ETS2 ETV6 EXT1 EZH2 FAM114A1 FAM241A FBXL5 FCGR1A FHOD1 FLVCR2 FNBP4 FZD2 GAB2 GAREM1 GBP1 GCA GCH1 GOLGA4 GOLPH3 GRAMD1A GRB2 GRID2 GTPBP2 HAMP HAPLN3 HAT1 HCK HIPK2 HIPK3 HIVEP2 HIVEP3 HNRNPC HRH2 ID2 IFNAR1 IKZF1 IL1A IL1B IL1RAP IL4I1 IL4R IPCEF1 IRAK2 IRF1 ITGA9 ITGAV JAK3 KAT6A KDM6B KLHL2 KSR1 LAP3 LARGE1 LARP4B LCP2 LILRB1 LIMK2 LMNB1 LONRF1 LTBR LYN MFF MGAT5 MIDN MKNK1 MLKL MLLT1 NAIP NASP NCK2 NECTIN2 NEK6 NEURL2 NFKB1 NFKBIZ NIBAN1 NLRC5 NOCT NOL10 NUP153 PAG1 PCNX1 PDGFA PFKFB3 PHC2 PIK3AP1 PIM1 PIM3 PLEK PLK3 PPA1 PPARD PPIF PPP6R3 PRELID1 PRKCA PROS1 PSTPIP2 PTPN1 PTPN2 PTPRC PTPRE RABEP2 RANBP9 RAPGEF2 RASSF4 RASSF5 RELB RGS16 RRBP1 RUNX1 RUNX2 S100A8 SBNO2 SEH1L SERPINB1 SERPINB9 SERPINF1 SESN2 SETBP1 SH3GL1 SH3RF3 SIGLEC9 SIPA1L2 SLC11A2 SLC1A3 SLC20A1 SLC25A19 SLC2A3 SLC2A5 SOCS3 SPATA6 SPP1 SPRED1 SREBF1 SRGAP1 SRSF2 SSBP4 STARD8 STING1 STK3 STOM TBC1D8 TESC TFRC TGFBR1 THBD TICAM1 TIFA TLR2 TLR5 TM9SF4 TMEM163 TMEM176B TMEM70 TNFRSF10D TOR3A TPM3 TRAF3 TYMP U2AF1 UNC5C USP32 UST VASP WARS1 WDFY3 XRN2 ZNF200 ZNF496 ZNRF1

Column: 41467_2023_37437_MOESM21_ESM.xlsx-Age-Down
Caption: including “disease-associated microglia” (DAM)38, “microglial neurodegenerative” (MGnD)39, and “human AD microglia” (HAM)40 (Supplementary Dataset **18**)  Supplementary Dataset 18
Genes (330): AARS1 ABR ACIN1 ACP2 ACSL6 ADAM17 ADAM23 ADAMTS4 ADGRE5 AFAP1 AGMAT ALAS1 ALDH16A1 ALPK3 APBA2 APBB1IP APP ARAF ARAP3 ARHGEF17 ARID3A ARL6IP5 ARPC1A ARPC1B ASS1 ATF7IP2 ATG4B ATP2B2 BCAS1 BRINP2 BROX C2 CACNA1D CACNB2 CACNB4 CACNG4 CAMK1 CAMSAP1 CAMTA2 CAP1 CBFB CCAR2 CCDC182 CCDC89 CCM2L CCT3 CCT5 CD180 CD53 CDH12 CDH19 CECR2 CFB CFD CHL1 CHST1 CHTF8 CIMIP2B CKB CLEC17A CLIP2 CMYA5 CNKSR3 CNN3 CNPY3 CNPY4 CNTNAP4 COLGALT1 CORO1A COTL1 CPLX2 CRACD CRACDL CROCC CSK CTLA4 CTNNA2 CYP4F11 CYTH3 DENND4B DHCR24 DHRS9 DLC1 DLG4 DNALI1 DOT1L DPP9 DPYS DSCAM E2F4 E2F6 EDC4 EFEMP2 EIF5A2 EMILIN1 EPB41 ERICH5 ETS1 EVL FAM13C FAM81A FAT3 FBXO17 FGF1 FGL1 FIGN FSTL5 FTCD FTL FUT1 GAK GAREM2 GCNA GDI1 GET3 GFPT2 GLO1 GLYR1 GNAO1 GNAS GNB4 GPCPD1 GPN3 GPR137B GPR17 GPSM1 GTF2I H1-1 HBA1 HBA2 HDAC5 HECW1 HGS HSPA4 HSPB8 HTRA1 ICAM3 IFNGR1 IGF2BP3 IKZF3 IL18BP IL6R ILDR2 INPPL1 IPCEF1 IRF9 IST1 ITGAL JAKMIP2 JPH3 KALRN KANK2 KCNA2 KCNB1 KHSRP KIAA1549L KIF5A KIF5C KLHL33 KLRD1 LAPTM4B LASP1 LAT2 LILRA4 LIPA LIX1 LONRF2 LPAR1 LPAR5 LPIN2 LRIG1 LRRC7 LY6K MADD MAP1A MAP2 MAST3 MCF2L ME2 MEA1 MED12L MEF2C MEIKIN MEIS1 MEX3A MFSD6 MIGA2 MILR1 MLC1 MLIP MOBP MORN1 MOV10L1 MRC2 MSLN MST1R MTCL3 NAA20 NACC1 NAP1L1 NCKAP1 NEFH NEFL NEGR1 NFAM1 NRXN1 NTRK2 OLFM1 OLFML3 ORMDL3 P2RY12 PAK3 PAQR5 PARP1 PARP16 PDLIM7 PDPN PDZD4 PDZRN4 PEX6 PFN1 PGAM2 PHGDH PI4KB PIH1D1 PINLYP PKN1 PLEK PLP1 PLPP1 PLPP7 PLPPR4 PLSCR4 PLVAP PNPO POPDC1 PPARG PPP1CA PPP2R2B PPP2R2C PRICKLE2 PRLHR PRPH2 PRRG4 PRRT3 PSAT1 PSD3 PSMD8 PTBP1 PTPRD QRFP RASAL2 RASAL3 RASGEF1C RASSF10 RBM10 RBM19 RCN3 RGS10 RGS7BP RHOBTB2 RHOXF1 RILPL1 RIMS1 RIMS2 RNPEP ROBO2 RPH3A RTTN SAMSN1 SCG3 SELENBP1 SELENOW SEMA3C SEMA7A SERPINF1 SH3GL2 SHANK3 SHMT2 SIRT2 SIRT7 SLC12A4 SLC15A4 SLC16A8 SLC1A2 SLC4A1 SNTG1 SNX3 SPTB SRRT STAG3 STEAP1 STK17A STXBP2 TADA3 TAF6 TANC1 TARS1 TBK1 TELO2 TES TEX30 TFPI TLN1 TLN2 TLNRD1 TLR10 TMC7 TMEM132B TMEM200C TREML4 TRIM58 TRPM4 TSR2 TYK2 U2AF2 UPF1 UTP6 VASP VDAC1 VSTM2A ZBTB8B ZCCHC2 ZIM2 ZNF385B ZNF418 ZNF454 ZNF536 ZNF586 ZSWIM8

Column: 41467_2023_37437_MOESM21_ESM.xlsx-Age-Up
Caption: including “disease-associated microglia” (DAM)38, “microglial neurodegenerative” (MGnD)39, and “human AD microglia” (HAM)40 (Supplementary Dataset **18**)  Supplementary Dataset 18
Genes (188): A1BG ABI3BP ACAP1 ACCS ADAM21 ADAMTS15 ADGRA3 ADGRB3 ADGRG6 AGAP2 AHNAK AIM2 ALOX15B APOL3 ARAP2 ARL4C ASAP3 ATP2B4 B3GALNT1 B3GNT7 BAHCC1 CACNA1F CALHM2 CCDC149 CCDC85C CD163 CDH3 CEACAM1 CERS1 CES3 CFI CHML CHST13 CLEC2B CLEC5A CLIC2 CPAMD8 CPNE8 CRACR2B CRTC3 CXCR4 CYP27A1 CYP4V2 DDHD2 DDO DMKN DOCK1 DOCK5 DUSP22 EMP2 ENPP4 ENTREP1 EPS15 ESR1 FAM168A FBXO16 FOXP1 FPR3 FRMD4B GALNT6 GAS2L2 GBP2 GBP5 GCNT4 GGT1 GNG12 GPR141 GPR155 GPRC5C GSAP GYPE HEATR4 HLA-DMB HOOK1 HOXB2 HOXB7 IGF2R IL15 IQGAP1 IRF4 KCNN4 KDM3A LTBP2 LTBP3 LZTS2 MCTP1 MEGF9 MS4A4A MS4A6A MT-ATP6 MT-ATP8 MT-ND4 MT1X MYO1D NAALADL2 NDST1 NFE2L3 NFIA NFIX NLGN2 NME8 NRP1 NRP2 NXF3 OBSL1 P2RX1 PARP3 PATL2 PBX3 PCDHGA2 PCDHGA4 PCDHGA5 PCDHGA6 PCDHGA7 PCDHGA8 PCDHGB2 PCDHGB3 PCDHGB4 PGM1 PLEKHG3 PLXNC1 PMFBP1 PNMA6A PPIL3 PPP1R1C PPP1R3C PPT2 PRKCZ PSTPIP1 PTH2R PTK6 PTK7 PTPN22 RBP7 RBPJ RHOBTB3 RIC3 RNF144B ROBO4 RUNX3 SARM1 SCML1 SEMA4A SH3PXD2A SLC2A10 SLC4A8 SLC5A5 SLC9A7 SMARCD3 SNAPC1 SOX13 SPATA9 SPATS2L SPON1 ST6GALNAC2 STARD13 SULT1A1 SULT1C4 TAC3 TBC1D10C TCF4 TDRD15 TEC TFAP4 TGFBI THRB TMCO6 TMEM204 TMEM26 TMEM65 TMEM71 TNFAIP2 TNFRSF14 TNIP3 TPBG TRPS1 TVP23A TXNRD3 UACA UGCG USP43 VEGFA VENTX VWCE ZNF334 ZNF391 ZNF660 ZNF804A

Column: 41467_2023_37437_MOESM21_ESM.xlsx-ARM-Up
Caption: including “disease-associated microglia” (DAM)38, “microglial neurodegenerative” (MGnD)39, and “human AD microglia” (HAM)40 (Supplementary Dataset **18**)  Supplementary Dataset 18
Genes (14): APLP2 APOE CD74 CST7 CTSB CTSD DKK2 GPNMB ITGAX LPL PLD3 SPP1 TREM2 TYROBP

Column: 41467_2023_37437_MOESM21_ESM.xlsx-DAM-Down
Caption: including “disease-associated microglia” (DAM)38, “microglial neurodegenerative” (MGnD)39, and “human AD microglia” (HAM)40 (Supplementary Dataset **18**)  Supplementary Dataset 18
Genes (214): ACADS ACVR2B AK3 ALKBH8 ARHGAP18 ARHGAP19 ARHGEF10L ARL10 ATG16L1 BANP BCL7A BCL9 BEND6 BRCA2 C1RL CALHM6 CAMKK1 CASS4 CBY1 CCDC77 CCL24 CCR5 CDC14B CEBPD CEP68 CHD6 CHD9 CNOT9 COQ3 CRIM1 CRTC1 CRYBA4 CRYBB1 CSPP1 DAPP1 DBP DCUN1D2 DCUN1D3 DDX10 DDX49 DGAT1 DTWD1 DTX2 DYNC2I1 E2F3 ECSCR EEF1AKMT2 EEF2K ELP4 ENTR1 ETS1 EVA1A F13A1 FAM110A FAM161B FAM199X FBXO32 FBXO34 FHIP2B FILIP1L FIZ1 FUT4 FYCO1 GAN GATAD2B GBP7 GGT5 GGTA1 GIMAP6 GNB4 GNL3L GOLIM4 GORASP1 GP9 GPAM GRAP GRPEL2 GTF2F2 HELZ HLF HPS3 HS6ST1 IER3 IGHMBP2 IKZF5 IL7R INPP5E IPPK ITGA4 JMJD6 KCNIP3 KCNK12 KCTD3 KDM6A KDM6B KIF13A KLF2 KLF7 KLHDC8B KLHL23 KPNA1 LARP7 LIFR LIPE LRATD2 LRBA LSM11 MAP3K12 MDM4 MED12L MEX3A MEX3B MEX3D MOAP1 MRC1 MRM2 MRPL37 MRPL44 MTF1 MTM1 MTSS1 MTX3 MYO18B MYO1B NARS2 NCOA2 NDUFAF1 NKRF NSUN6 NUDCD2 NUDT22 OCEL1 ORC5 OVCA2 PCYOX1L PDLIM5 PIGZ PLD1 PLD2 PLXNA4 POP5 PPFIBP2 PPP1R21 PRIMPOL PTPN9 QPCTL RAPGEF5 RASGRP4 RASSF1 RB1CC1 RBL1 RBM7 RBMX RCAN2 RDH13 RGL1 RMND5B RNF138 RNF185 ROGDI RPAP2 RPAP3 RWDD3 S100A4 SDCCAG8 SELENOI SETD1B SH3BP5 SLC31A2 SLC35D1 SLC39A13 SLC5A6 SLCO4A1 SMPD2 SNRPA1 SNTA1 SNX29 SP4 SPATA24 SPATA7 SSBP3 STAB1 STAM STAMBPL1 STARD9 STIMATE SZT2 TADA2B TAF1D TAGAP TEAD3 TERF1 TET1 TEX10 TFDP2 TGM2 TMEM119 TMEM44 TOGARAM1 TPPP TRIM11 TRMT10C TRNT1 TSPAN9 TUT1 TWNK USP24 UTP25 WDR5B YLPM1 ZFYVE28 ZHX3 ZW10 ZXDB

Column: 41467_2023_37437_MOESM21_ESM.xlsx-DAM-Up
Caption: including “disease-associated microglia” (DAM)38, “microglial neurodegenerative” (MGnD)39, and “human AD microglia” (HAM)40 (Supplementary Dataset **18**)  Supplementary Dataset 18
Genes (199): ABHD11 ACACA ACHE ADAMTS1 ADARB1 ADCK1 ADCK5 AGO4 ANKRD16 APBB2 APBB3 APLP2 APOE APRT ARAP2 ARHGAP26 ARRDC4 ASB10 ASPNAT ATF3 ATP11C ATP6V0C AXL BAIAP2L2 BIN3 BIRC5 BOLA2 CADM1 CAPG CCDC88A CCL3 CCL4 CD22 CD300LD CD34 CD52 CD63 CD74 CD83 CD9 CDC42EP3 CDCA8 CDK10 CENPE CEP83 CH25H CHST1 CLEC7A COPS9 COX6A2 COX6C CPD CPQ CRIP1 CRLF2 CSF1 CSF2RA CST7 CTSB CTSZ CXCL16 CYBB DHCR7 DHX32 DNAJC15 DPCD DPP7 DUSP3 ECHS1 EGR1 EGR2 ELL2 ENPP1 ENPP2 EPM2A ERO1B FAM20C FAM234A FGGY FGL2 FRRS1 FTH1 FXYD5 FXYD6 GFUS GLIPR1 GNAS GNG12 GOT1 GPNMB GPR65 GUSB HAGHL HIF1A HOMER1 IFIT1 IFIT2 IGF1 IL1B ILDR2 IQGAP2 ITGA5 ITGAX KCNJ2 KIAA1217 KIF5A LGALS3 LGALS3BP LGI2 LIN54 LMBRD2 LPL LYZL4 LZIC MAMDC2 MBLAC2 METTL15 MICAL2 MICAL3 MIER2 MIF MRPL27 MRPL28 MYO1E NAGLU NCEH1 NDUFV3 NFS1 NLRC5 NPC2 NRGN NUP205 P2RY2 PARD6A PDXK PEX16 PGAP6 PHC1 PKIB PLD3 POGK PPAN PSAT1 PYCR3 PYGL PYHIN1 R3HCC1 RABL3 RAMP1 RAP2B RINL RPL23 RPS18 RRAS RTTN S1PR1 SCD5 SCPEP1 SDC3 SERPINE2 SIAH2 SIGLEC1 SIGLEC5 SIKE1 SLAMF9 SLC1A2 SLC23A2 SLC44A1 SNX16 SPARCL1 SPEG SPP1 SREBF2 SSH1 SSR4 ST14 ST8SIA6 STIM2 SULF2 SYNGR1 TBCD TCEA2 TCF19 THBS1 TMEM154 TPD52 TRIM32 TSPO TTF1 TTF2 TTR TUBA1C TYROBP UBA6 UPP2 WDR35 XAF1 ZC4H2 ZDHHC21

Column: 41467_2023_37437_MOESM21_ESM.xlsx-GRN-Down
Caption: including “disease-associated microglia” (DAM)38, “microglial neurodegenerative” (MGnD)39, and “human AD microglia” (HAM)40 (Supplementary Dataset **18**)  Supplementary Dataset 18
Genes (38): ADAMTS1 APOE ATF3 BHLHE41 C1QA C1QB C3AR1 CABLES1 CADM1 CCL2 CCL3 CCL4 CEBPB CLEC7A CSF1 CTSD CTSL CXCL16 DNAJB4 HAVCR2 HPS4 KDR KLHL38 LAG3 LDHB LIPH LY96 MYC NPL PTGFRN PTMS SALL3 SERPINE2 STAB1 TAGAP TENT5C TNF TSPAN7

Column: 41467_2023_37437_MOESM21_ESM.xlsx-GRN-Up
Caption: including “disease-associated microglia” (DAM)38, “microglial neurodegenerative” (MGnD)39, and “human AD microglia” (HAM)40 (Supplementary Dataset **18**)  Supplementary Dataset 18
Genes (49): AK1 ARHGAP5 B4GALT4 CCND1 CCR5 CD34 CSF1R CSMD3 CX3CR1 ECSCR ENG GAL3ST4 GOLM1 GP9 GRAP GTF2H2 HPGDS ITGA6 KCND1 KHDRBS3 LDLRAD4 LGMN LRRC3 MEF2C MYO1B NAV2 NPNT OLFML2B OLFML3 P2RY12 P2RY13 PDGFB PLXDC2 PTGS1 PTPRM RAPGEF5 SALL1 SERPINF1 SLC2A5 SLC7A8 SLCO2B1 SMAD3 SNN TANC2 TGFB1 TLR3 TLR5 TSPAN4 UPK1B

Column: 41467_2023_37437_MOESM21_ESM.xlsx-HAM-Down
Caption: including “disease-associated microglia” (DAM)38, “microglial neurodegenerative” (MGnD)39, and “human AD microglia” (HAM)40 (Supplementary Dataset **18**)  Supplementary Dataset 18
Genes (17): ASTN1 CECR2 GLT1D1 GRIA2 IGSF10 MEIS1 MOV10L1 NIN PTPRZ1 RIMS2 SELENBP1 SERPINF1 TLN2 TNFRSF21 ZBTB8B ZNF532 ZNF662

Column: 41467_2023_37437_MOESM21_ESM.xlsx-HAM-Up
Caption: including “disease-associated microglia” (DAM)38, “microglial neurodegenerative” (MGnD)39, and “human AD microglia” (HAM)40 (Supplementary Dataset **18**)  Supplementary Dataset 18
Genes (41): A1BG ACD ADAM8 ADAMTS13 APOE ARSA ATOH8 CBX6 CD44 CHCHD5 CLDN15 DPYD EMP2 FBRSL1 FOXP1 GAS2L1 GYPC IL15 KCNJ5 LSR PHETA1 PLXNC1 PSTPIP1 PTPRG RFX2 RUNX3 S100A4 SECTM1 SLC38A7 SMAD7 SMIM3 STEAP3 TGFBI TM9SF1 TSHZ3 TTYH3 ULK3 VENTX ZNF696 ZNF703 ZNF843

Column: 41467_2023_37437_MOESM21_ESM.xlsx-IRM_injury-Down
Caption: including “disease-associated microglia” (DAM)38, “microglial neurodegenerative” (MGnD)39, and “human AD microglia” (HAM)40 (Supplementary Dataset **18**)  Supplementary Dataset 18
Genes (41): ABI3 ADRB2 BIN2 CALM2 CAMK2N1 CD164 CMTM6 CST3 CX3CR1 ECSCR ELMO1 F11R FSCN1 GFM2 GLUL GOLM1 GPR34 HPGD INKA1 IVNS1ABP JUN JUND LRBA NRIP1 P2RY12 P2RY13 PTGS1 RGS2 RHOB RNASE4 SELPLG SLC2A5 SOX4 STING1 SUSD3 TGFBR1 TMEM119 TSPAN13 TUBA1A VSIR YWHAH

Column: 41467_2023_37437_MOESM21_ESM.xlsx-IRM_injury-Up
Caption: including “disease-associated microglia” (DAM)38, “microglial neurodegenerative” (MGnD)39, and “human AD microglia” (HAM)40 (Supplementary Dataset **18**)  Supplementary Dataset 18
Genes (127): APOC1 APOE AXL B2M BST2 CCL2 CCL3 CCL4 CCL5 CD52 CD63 CD72 CD83 CH25H CST7 CTSB CTSL CTSZ CXCL10 CXCL13 CXCL16 FAU FGL2 FTH1 GAPDH GNAS GRN IFIT1 IFIT2 IFIT3 IFITM3 IRF7 ISG15 LGALS3BP LPL LY6E LY6S MIF MNDA MX1 NPC2 PARP14 PSME1 PYHIN1 RACK1 RPL10A RPL12 RPL13 RPL13A RPL15 RPL17 RPL18 RPL18A RPL19 RPL21 RPL22 RPL22L1 RPL23 RPL23A RPL24 RPL26 RPL27 RPL27A RPL28 RPL29 RPL30 RPL31 RPL32 RPL34 RPL35 RPL35A RPL36 RPL36A RPL37 RPL37A RPL38 RPL39 RPL41 RPL6 RPL7A RPL9 RPLP0 RPLP2 RPS10 RPS11 RPS12 RPS13 RPS14 RPS15 RPS15A RPS16 RPS17 RPS18 RPS19 RPS2 RPS20 RPS21 RPS23 RPS24 RPS25 RPS26 RPS27 RPS27A RPS28 RPS29 RPS5 RPS6 RPS7 RPS8 RPSA RSAD2 RTP4 SDC3 SELENOW SP100 SPP1 STAT1 STAT2 TAP1 TOR3A TPT1 TSPO UBA52 USP18 WDR89 XAF1 ZBP1

Column: 41467_2023_37437_MOESM21_ESM.xlsx-LDAM-Down
Caption: including “disease-associated microglia” (DAM)38, “microglial neurodegenerative” (MGnD)39, and “human AD microglia” (HAM)40 (Supplementary Dataset **18**)  Supplementary Dataset 18
Genes (256): ACRBP ACVR2B ADAM8 ADAMTS10 ADAMTS16 ADRB1 ADRB2 ANKRD11 ANO7 ANP32B APBB3 APC ARHGAP11A ARHGAP30 ARHGEF12 ASH1L ATAT1 ATP8B2 ATRX AXL BACH2 BAZ2B BHLHE40 BHLHE41 BOD1L1 BPTF BRF1 C3 CCDC134 CCDC142 CCDC88A CCNL2 CCNT2 CD44 CD52 CD72 CD74 CDK11B CDK13 CDK5R1 CDKN1A CH25H CHD2 CHD7 CHD9 CHST12 CHST7 CHUK CITED2 CLEC7A CLK2 COL27A1 CSF2RA CX3CR1 CXCL13 CYBB CYP27A1 DDX31 DDX5 DDX6 DDX60 DHX9 DIDO1 DOLPP1 DST DTYMK E4F1 EIF3A EIF4ENIF1 EPC1 EVL FAM193B FBXL20 FGD3 FLT1 FNBP4 FUS GAB2 GADD45G GAL3ST4 GIGYF1 GNA11 GOLGA4 GP9 GPR183 GSK3B HAGHL HCAR2 HDAC10 HDC HDGFL2 HERC1 HGH1 HNRNPDL HNRNPH1 HNRNPH3 HP HTATSF1 HTRA3 HYAL3 IFFO1 IFIT1 IFITM3 IGFBP4 IL10RA IL2RG IL7R INKA1 INO80D INSR IRF7 JMY JRKL KCNA3 KCTD10 KLF2 KLF4 KLF7 KLHDC8B KLRD1 KMT2A KMT2C KMT2D KMT2E LAT2 LILRB4 LIME1 LPAR6 LRRC45 LUC7L3 LYL1 MACF1 MAP2K7 MAP4 MAP4K4 MAU2 MGAT1 MIIP MKI67 MMP14 MYCBP2 MYO5A MYSM1 NAV2 NIPBL NOL8 NOS1AP NRDC NRP1 NSD1 NUFIP2 NXF1 OAS3 PADI4 PANK4 PAXBP1 PCM1 PDCD1 PDE1B PDGFA PEAR1 PGLYRP1 PHIP PLXNA4 PLXNC1 PNISR PPOX PRPF38B PRRC2C PTCHD1 PTGER4 PVR RAB24 RAMP1 RANBP6 RASA4 RASGRP4 RBM25 REEP4 RFNG RGL2 RICTOR RIPOR2 RNF215 ROCK1 RPS6KB1 RPS6KB2 RSAD2 SAFB2 SAMD9L SAP130 SETD5 SFI1 SH3PXD2A SLC16A6 SLC20A1 SLC25A37 SLC2A6 SLC35E2B SLC39A7 SLK SMG1 SNRNP70 SNX29 SON SPEN SPPL2B SREK1 STING1 STX5 SUGP2 SYT6 TAOK1 TCIRG1 TET2 TET3 TGFBI THBS2 THOC2 TMEM176A TMEM176B TMEM179B TMF1 TNIP2 TNRC6B TRAF3IP3 TRAK2 TRIM26 TRIM41 TRIP6 TTC14 UBN2 ULK3 USP34 UTRN VAMP1 VASH1 VPS13D WDR83 WNK1 WNK4 WSB1 XDH ZBTB20 ZBTB48 ZC3H13 ZCCHC7 ZDHHC12 ZEB1 ZFHX3 ZFP36 ZFP69 ZGPAT ZNF276 ZRSR2 ZW10

Column: 41467_2023_37437_MOESM21_ESM.xlsx-LDAM-Up
Caption: including “disease-associated microglia” (DAM)38, “microglial neurodegenerative” (MGnD)39, and “human AD microglia” (HAM)40 (Supplementary Dataset **18**)  Supplementary Dataset 18
Genes (352): ABCA2 ABCA9 ABCC3 ABHD17C ABHD4 ABR ACADL ACAP2 ACE ACLY ADD1 ADD3 ADGRE1 ADI1 ADIPOR1 AHCYL2 AKR1A1 ALDH2 ALDH3A2 ALDH4A1 ANGPTL7 ANK2 ANKFY1 ANKRD13A ANXA3 ANXA5 ANXA6 ANXA7 AP1B1 AP1S2 ARB2A ARF3 ARHGAP19 ARHGAP31 ARL5A ARPC5 ARRDC3 ARSG ASB13 ATF2 ATG3 ATP5F1C ATP6V0D1 ATP6V1A ATP6V1C1 ATP6V1G1 ATXN10 AVL9 BFSP1 BNIP3 BNIP3L BRK1 BTBD7 BZW1 CAB39 CAD CALM2 CAMK1 CAPZA1 CAPZA2 CAPZB CAT CD22 CD2AP CD63 CD9 CDC42 CETN2 CHCHD2 CHMP2B CLDN25 CLNS1A CLTC CMTM6 CNBP CNDP2 CNOT1 CNP COMMD10 COPA CREG1 CRYBB1 CRYZ CSTF2 CTSA CTSB CTSS CYFIP1 DAZAP2 DDB1 DHRS1 DNM2 DOCK11 DOCK2 DPYSL2 DSTN DYNLT3 EEIG2 EFEMP2 EIF4G2 EIF5A EIF5A2 FAM174A FBLIM1 FBXW11 FCGRT FECH FIS1 FLNB FNDC3A FNIP2 FSCN1 FUNDC1 GAB1 GABARAPL2 GALK2 GBE1 GDI2 GFPT1 GHITM GLTP GM2A GNAI3 GNG10 GNPDA1 GNPDA2 GOSR2 GPD1L GPT2 GSTO1 H3-3A HADH HADHB HCFC1 HDHD2 HIBADH HIF1A HNRNPK HNRNPUL1 HP1BP3 HPRT1 HSBP1 HSD17B4 IDH3A IFIH1 IKBKG IMMP1L INPP5D IPMK ISOC1 ITCH ITPR3 JAK1 KCNJ13 KCNJ9 KL KPNA3 LAG3 LAMP1 LDHB LGALS9 LIPH LRP11 LY9 LYPD6 LYPLA1 MAG MAN1C1 MAN2A1 MAP1LC3B MAP2K1 MAT2B MBNL1 MCRIP1 MDH1 MED28 MFF MIMS2 MLEC MOB1A MORF4L1 MPC1 MROH1 MSN MTCH1 MTPN MTRR MYH9 MYL12A MYL12B NBL1 NCOA2 NDFIP1 NECAP2 NEK6 NPL NPLOC4 NSF NUCKS1 NUMA1 NUP133 NUP214 NXT2 ODC1 OSTF1 OXCT1 OXR1 PAFAH1B2 PAICS PAIP2 PAK2 PARP12 PCMTD2 PDE2A PEBP1 PEX7 PFKFB3 PHYHD1 PIP4K2A PITPNA PJA2 PLD3 PLEKHB2 PLIN3 PLS3 POLR2B PPP1CA PPP1CB PPP2CA PPP2R1B PPP2R5C PPP3R1 PRDX1 PRDX2 PRDX3 PRDX5 PRKACB PRKAR1A PRKCI PRPS2 PSAT1 PSMA1 PSMA6 PSMB2 PSPC1 PTGR2 RAB11A RAB11FIP5 RAB18 RAB2A RAB31 RAB32 RAB5B RAB6B RAB8B RAC1 RAP1B RAPSN RASSF4 RBBP4 RBL2 RCAN3 RCBTB2 RENBP RGS10 RNF187 RNF5 RNF7 RPE RPS3 RSU1 S1PR1 SCD5 SCP2 SDCBP SDHA SDHD SDK1 SELENOP SERP1 SGPL1 SIRT2 SKAP2 SKP1 SLC13A4 SLC25A39 SLC25A4 SLC25A5 SLC38A3 SLC40A1 SLC7A10 SMIM14 SNAP23 SNAP29 SNX10 SPAG9 SPG11 SPG21 SPTSSA STARD7 SUCLG2 SULF1 SUMO1 SUMO3 TBC1D8 TDRD7 TEF TEX2 TGFA TIMP2 TJP2 TLE1 TLN1 TMEM65 TMEM8B TMEM9B TMOD3 TNFAIP2 TNKS2 TOLLIP TPP1 TPRG1L TUBA1A UAP1L1 UBA1 UBE2D3 UBE2G1 UBE2H UBE2J1 UBL3 UBQLN1 UGP2 ULK2 UQCRC1 USP22 USP8 VAMP3 VAMP7 VAPA VCP VDAC2 VPS29 VPS35 VPS4B VWA5A WDFY4 WDR1 WDR7 YWHAB YWHAQ YWHAZ ZFR

Column: 41467_2023_37437_MOESM21_ESM.xlsx-MGnD-Down
Caption: including “disease-associated microglia” (DAM)38, “microglial neurodegenerative” (MGnD)39, and “human AD microglia” (HAM)40 (Supplementary Dataset **18**)  Supplementary Dataset 18
Genes (65): ABCC3 ABI3 ADGRG1 ARHGAP5 ATP8A2 BASP1 BIN1 CCR5 CKB CMKLR1 CRYBB1 CSF1R CST3 CTTNBP2NL CX3CR1 CXXC5 EGR1 F11R FGD2 FSCN1 GOLM1 GPR34 GTF2H2 HEXB HPGDS IL10RA IL10RB IL21R INPP4B ITGA6 JUN KCTD12 LAIR1 LRRC3 LTC4S MAFB MEF2A MERTK NFKB1 NR3C1 NRIP1 NUAK1 OLFML3 OPHN1 P2RY12 P2RY13 PDE3B PLA2G15 PLXDC2 PMEPA1 RAB3IL1 RAP1GDS1 RGMB RHOB SALL1 SCAMP5 SLC2A5 SLCO2B1 ST3GAL6 TGFB1 TGFBR1 TGFBR2 TJP1 TMEM119 USP2

Column: 41467_2023_37437_MOESM21_ESM.xlsx-MGnD-Up
Caption: including “disease-associated microglia” (DAM)38, “microglial neurodegenerative” (MGnD)39, and “human AD microglia” (HAM)40 (Supplementary Dataset **18**)  Supplementary Dataset 18
Genes (25): ALCAM APOE ARG1 AXL CCL2 CCRL2 CFP CLEC7A CSF1 CXCL10 CXCL16 CXCR4 CYBB GAS7 GPNMB GPX3 ITGAX LAG3 LGALS3 LILRB4 MSR1 MYOF SIGLEC1 SPP1 TLR2

Column: 41467_2023_37437_MOESM21_ESM.xlsx-PAM-Down
Caption: including “disease-associated microglia” (DAM)38, “microglial neurodegenerative” (MGnD)39, and “human AD microglia” (HAM)40 (Supplementary Dataset **18**)  Supplementary Dataset 18
Genes (20): ALOX5AP B2M BTG2 CEBPB CST3 CTSH CTSS CYBB IFITM3 LARS2 LBR LRRC3 LY6E MRC1 SELPLG SRGN TMEM119 TMSB4X TSC22D3 TXNIP

Column: 41467_2023_37437_MOESM21_ESM.xlsx-PAM-Up
Caption: including “disease-associated microglia” (DAM)38, “microglial neurodegenerative” (MGnD)39, and “human AD microglia” (HAM)40 (Supplementary Dataset **18**)  Supplementary Dataset 18
Genes (289): AAGAB ABCA1 ABCC3 ABCD2 ABCG1 ABHD12 ABHD4 ACADSB ADCY3 ADGRE1 ADI1 ADIPOR1 AIG1 AKIRIN1 AKR1A1 ALAS1 ALDOA AMDHD2 ANXA4 ANXA5 APLP2 APOE ARHGAP19 ARHGAP25 ARL8B ASAH1 ASB10 ASPH ATF3 ATP13A1 ATP1A3 ATP1B3 ATP6AP2 ATP6V0A1 ATP6V0D1 ATP6V1A ATP6V1B2 ATP6V1C1 ATP6V1G1 ATXN10 BCAR3 BLNK BNIP3 C3AR1 CADM1 CAMK1 CANT1 CANX CCL3 CD180 CD276 CD63 CD68 CD83 CD86 CD9 CHMP6 CLCN7 CLEC7A CLN3 CLN5 CLN8 CLTA CMTM3 CNDP2 COLEC12 COLGALT1 COMMD9 COPA CORO1C CREG1 CSF1 CSTB CTNNB1 CTSA CTSB CTSD CTSL CTSZ CUEDC2 CYFIP1 DDOST DGKZ DNAJC13 DNASE2 DPP7 DTNBP1 ECD ECI2 EDEM1 EDEM2 EEPD1 ENPP1 EPHX1 EVI2A FABP5 FAM20C FLCN FOLR2 FRRS1 FUCA1 FUCA2 GAA GALK2 GALNS GAPDH GAS6 GATM GBA1 GGA2 GLB1 GNG12 GNPDA1 GNS GPNMB GPR137B GPR157 GPR160 GPX3 GRAMD1B GRN GUSB GYG1 HEXA HIF1A HMOX1 HPGDS HPSE HSDL1 HSPA5 IDH1 IDUA IGF1 INTS6L ITGAX LAG3 LAMP1 LAMP2 LDHA LGMN LIPA LMO2 LPGAT1 LPL LRP1 LRPAP1 M6PR MAN1C1 MAN2B1 MAN2B2 MEIS3 MFSD1 MFSD11 MIF MPI MR1 MROH1 MYO1E NAGK NAGLU NCEH1 NEK6 NEK7 NGLY1 NPC2 NPL NPNT NRP1 NUCB1 OGDH OPLAH OSBPL11 OSTM1 OXCT1 P4HB PDE8B PEPD PFKFB3 PFKL PGM2 PKM PLD3 PLEK PLIN2 PLIN3 PLPP1 PLXDC2 PLXNB2 PMP22 PNPLA7 PPT1 PROS1 PRPS2 PRUNE2 PSAT1 PSMB6 PTPRA PYROXD2 RAB11FIP5 RAB31 RAP2B RASGRP3 RCBTB2 RENBP RFTN1 RGL1 RIN2 RNF128 RRAGC S1PR1 SASH1 SCAMP2 SCARB2 SCD5 SCPEP1 SDC4 SDCBP SEC61A1 SEL1L SELENOP SERINC1 SERPINE2 SGPL1 SIRPA SIRT2 SLC12A2 SLC16A3 SLC17A5 SLC23A2 SLC25A39 SLC25A4 SLC25A5 SLC2A1 SLC31A1 SLC37A2 SLC38A10 SLC38A12 SLC38A7 SLC46A3 SLC66A1 SLC6A6 SLC7A8 SNN SOAT1 SORD SPCS2 SPEG SPNS1 SPP1 ST6GAL1 STAB1 STX2 SULF2 SURF4 SYNGR1 TBC1D16 TBC1D22A TECPR1 TGFA TIMP2 TLN2 TLR1 TLR7 TMEM106A TMEM144 TMEM86A TMEM9B TNFRSF21 TPI1 TPP1 TREM2 TRIM35 TSPAN4 TTYH2 TTYH3 TXNDC16 UAP1L1 VAC14 VPS29 VPS33A VPS35 VPS41 VWA5A WDFY1 WDR1 WDR7 WLS WSB2 YBX1

Column: 41467_2023_37437_MOESM21_ESM.xlsx-Resting-Up
Caption: including “disease-associated microglia” (DAM)38, “microglial neurodegenerative” (MGnD)39, and “human AD microglia” (HAM)40 (Supplementary Dataset **18**)  Supplementary Dataset 18
Genes (26): ADGRG1 ARHGAP5 CCR5 CD164 CSMD3 CST3 CX3CR1 GCNT1 GOLM1 GPR155 GPR34 GTF2H2 LRBA LRRC3 MED12L MFAP3 P2RY12 P2RY13 PLXDC2 PMEPA1 RAB39A SALL1 SELPLG SPARC TLR3 TMEM119

Column: 41467_2023_37437_MOESM21_ESM.xlsx-TREM2-Down
Caption: including “disease-associated microglia” (DAM)38, “microglial neurodegenerative” (MGnD)39, and “human AD microglia” (HAM)40 (Supplementary Dataset **18**)  Supplementary Dataset 18
Genes (85): ABCC3 ABHD12 ABI1 ABI3 AK1 ATP8A2 BACH1 BASP1 BIN1 CABLES1 CAPN3 CKB CMKLR1 CRYBB1 CSF3R CX3CR1 CXXC5 DST ENG EPS15L1 ETV5 EXTL3 F11R FADS1 FGD2 FRMD4A FSCN1 GAB1 GARNL3 GAS6 GBGT1 GOLM1 GTF2H2 H2AC4 ICAM1 IL10RA INPP4B INPP5D KCND1 KHDRBS3 LAIR1 LDLRAD4 LIMK1 LRRC3 LRRC8A MECP2 MEF2C MERTK NRIP1 NUAK1 OLFML3 P2RY12 P2RY6 PIK3R4 PLA2G15 PLXDC2 PMEPA1 PROS1 PTGS1 PTMS RAB6B RAP1GDS1 RAPGEF5 RGMB SALL1 SALL3 SEMA4D SESN1 SLC7A8 SLCO4A1 SPARC SPATA13 ST3GAL6 STAB1 TANC2 TGFB1 TGFBR1 TGFBR2 TIMP2 TJP1 TMEM100 TMEM119 TNFRSF11A TSPAN7 USP2

Column: 41467_2023_37437_MOESM21_ESM.xlsx-TREM2-Up
Caption: including “disease-associated microglia” (DAM)38, “microglial neurodegenerative” (MGnD)39, and “human AD microglia” (HAM)40 (Supplementary Dataset **18**)  Supplementary Dataset 18
Genes (25): APOE ATF3 CAMK2N1 CBR1 CCL2 CCL3 CCL4 CD83 CLEC7A CSF1 CXCL16 IL1B ITGAX LGALS3 LY96 NOS2 PGRMC1 PTGFRN PTPRM SPP1 SPRY1 TNF TREM2 TTR VEGFA
